Paper: PMC12267507
Source: Rummagene, which extracts columns of genes from supplementary tables. Genes are given as human symbols even where the study used another organism, and not in the table's order.

Column: 41698_2025_1039_MOESM2_ESM.xlsx-Sheet1-Total_RNA-binding_proteins
Genes (1835): SEC61A1 PABPC1L FBL MRPS34 HEATR1 CCDC86 ZNF622 MRPL49 CSTF3 PNO1 KRI1 TNPO2 CMSS1 ADAT3 CNOT7 MPHOSPH6 RPUSD1 SMG1 EXOSC5 CPSF4 ZNF346 TECR RPL6 LSM12 C12orf43 PSMA1 LARP7 PHAX FARS2 DDX28 ZC3HAV1L EEF1B2 AARS2 METTL3 CELF4 XPOT PARN ALKBH1 SMG8 NONO PEG10 RBM5 ARF1 FASTKD5 MEX3C MATR3 C2orf15 RFC1 NYNRIN PABPC3 IRS4 LSM6 LARP1B RNF113A RPS23 TENT2 ATXN2L UPF2 BARD1 CALR3 AQR MOV10 CALD1 ANKRD17 BOP1 NXT1 TYW2 NUDT16 GANAB MTRF1 PUS10 UBAP2 TBL3 DHX15 RTL3 RPL10 FRG1 CWC22 KHDC1 SEC63 FADS2 RNASE12 NEDD4L SMN2 HK2 ZNF579 EIF4G3 UGP2 TPR EIF2B3 RBM22 SWT1 TARS1 API5 PIWIL2 UTP23 HNRNPAB RNASEH1 UNK RTF1 FUBP3 ELAVL3 MRM1 RNASE9 LARP1 CTU1 RSL1D1 RBPMS2 TARBP2 WBP11 RPS25 PAWR MRPL39 CKAP4 GNL1 MAEL PTGES3L-AARSD1 HSP90AA1 CRYZ RPUSD3 PTBP3 REPIN1 ARL6IP4 WDR46 TSR3 GPKOW PGK1 RBM33 RNASE6 PPIA EIF3J NUFIP2 MRPL38 RPS28 PEBP1 TIA1 RCL1 DDX23 USP7 LSM14B RBM43 LCMT2 RPL13A EIF3E SLC25A33 CSTF2 PNLDC1 ISY1 NXF1 TMEM214 MAPRE1 AHSA1 MTHFSD R3HDM1 THOC6 RPL36AL RBM24 DHCR7 SRBD1 CNOT6 ZC3H3 WDR75 PPRC1 SERBP1 PRPF38A GLRX R3HDM2 DNAAF6 MRPL27 NAF1 TMED10 CYCS GPATCH1 GIGYF2 EIF2S3 MTPAP PAPOLB DNMT3B PPIH MRPL55 HSPA5 PPAN CRNKL1 FASTKD4 CARS1 ACO1 LRPPRC EXOSC1 DDX6 HNRNPU CACYBP PRPF18 QRSL1 NOM1 PTRH2 MRPS11 BICC1 RPL5 EEF1A2 IGF2BP3 ISG20 TARS2 FASTKD2 MRPL18 RPL35 BAG4 HEXIM2 RBM14 BMS1 RRP1B MRPL46 MOV10L1 RPS13 MBD5 RIGI TMPO MRPL37 ZC3H12A RPL39 NCBP1 HENMT1 SCAF8 PUS7L DDX25 FEN1 NUP42 FKBP4 ZNF638 NOVA2 RBM10 METTL1 RBM4 RBM27 CDK5RAP1 WDR43 FAS NOC4L RPL27 SRP9 GEMIN7 MRPS9 THUMPD1 SNRNP27 IL2RG IFIH1 SSB DDX49 CCDC59 SLU7 TSEN54 RNASE2 MRPL43 GEMIN2 CMTR2 MBNL3 EIF4A1 RARS1 EIF4E3 GTPBP1 GFM2 EIF5B RBMY1B SUPV3L1 TEAD2 IFIT3 DDX55 MSI1 ZC3HC1 PAPOLA DDX39B CNOT11 DENND2B SUPT6H NOB1 ERN2 TRMT1L PSMA6 SF1 ANGEL1 RRBP1 EIF2AK3 ZNF473 PDIA3 EIF5 MRTO4 SMAD1 NAA38 CTIF PRIM1 RACK1 CDC37 PPIP5K1 CELF2 NCBP3 SSBP1 SCAMP2 GEMIN4 NAT10 USP10 PFKFB3 DDX59 TRMT11 EIF3G RBM17 RPP25L WARS2 TFAM RBMS1 TSN LSM4 TMA16 KIF1C CHD2 NXF2 PTCD2 FCF1 LONP1 RPL9 PAN2 RBBP6 TLR7 TTF2 GUK1 TXNDC5 DAZ2 L1TD1 RCC2 SYF2 ART5 MRPS25 RPF1 PUS7 CCDC47 SF3B2 MRPL35 CDV3 ZCCHC9 ENO1 STRAP CFL1 CCAR2 CPSF7 GTF3A FKBP3 ELP1 TYW1 MRPS28 GTPBP10 U2AF1L4 RPS19 GATC BCDIN3D DCP1A HSP90B1 EFNB1 ZC3H6 GRSF1 RAMAC VIL1 POLR2E SRP14 MRPL40 TSLIG3C ERI3 DET1 ENOX1 TRMT13 DAZAP1 NUP153 ZNF326 HNRNPL CWC15 SNRPD2 TSR1 DAZ4 DUS2 SIDT2 TRMT44 SUPT5H HNRNPA1L2 NMD3 ZMAT5 DARS1 DDX24 TPM1 ARHGEF28 SLC5A5 HDGF ILF3 RBMY1D QKI TRMT6 TRAF3IP2 CLP1 RANBP17 EXOSC6 EIF1B PCBP1 RPS3A MRPL52 CHTOP TRMT10A MRPL20 CRKL NOC2L POLDIP3 SUMO1 RPL15 TSEN15 FTSJ1 PAIP2B PURB ERAL1 TACO1 PUS3 THUMPD3 LARP4 INTS2 EIF1AX ZNHIT6 MRPL57 PPARGC1B FLNB TDRD7 EBP REXO1 EEF1A1 EIF5AL1 PHF5A AKAP1 IREB2 TARBP1 ZC3H18 CNN2 ESF1 EIF2D CAND1 EXOC1 AGO3 RPP40 DHX37 DDX10 DUSP12 STX7 DUS1L DYNLL1 DDX39A SRP68 SRSF5 NUTF2 MRPL41 RIOK3 ELAC1 TENT4A LSM10 PSIP1 SPATS2L PINX1 FBXO43 RPL12 POLR2G FNDC3A SUPT4H1 GLRX2 RUVBL1 IPO5 MRPS7 PABPC4 DNTTIP2 GFM1 RBMY1E FNDC3B PRRC2A NAB2 SNRPB ZC3H12B ERI1 CCDC9 PWP2 EEFSEC REXO2 MRPL4 HSD17B10 DDX56 NXT2 ATXN2 SARNP FN1 C1D FAM120B U2AF2 ENDOV APOBEC3G HINT3 IMP4 CWC25 SNRPN HNRNPA0 THG1L REXO4 DDX4 MRPL58 SETD1B RRP1 RPS4Y2 ATP6V1H MARS2 MTFMT SAMD4A SF3B3 DZIP1 FBLL1 MRPL10 FUS SCAF4 ADARB1 TRNT1 APOBEC1 AKAP17A YARS2 DHX58 SF3B4 RPL23A XPO7 CDK9 PIWIL1 FLNA EIF4E2 UTP18 MRPS15 RBMY1F THOC7 XRCC6 ZFP36 CCT3 RPF2 SIDT1 EIF2A EIF3CL TXN SETD7 PES1 ZFR TUT1 TXNL4B KHSRP CNOT4 EZH2 SRA1 CNP YARS1 DAZL TPT1 SCAF11 CPEB2 VARS1 CNOT9 HNRNPH2 PARP1 RBM8A BCLAF1 RAVER2 TDRD3 SRRM2 YWHAE CWC27 MEX3A NOP9 TDRD10 DAZ1 NOP53 OTUD4 ZNF598 R3HCC1 THRAP3 PDCD11 EIF4A2 EPHB3 RIMS1 C1orf35 FASTK CIRBP MDH2 AGO4 TRMU NOVA1 RNASE13 AIMP1 GATB NPM1 DAP3 RTRAF TXNL4A RPL10A NOL10 UPF3A SAFB INTS8 YBX2 MRPS24 PRPF39 ATP6V1G2 DHX9 IGF2BP2 DHX33 WDR12 GAPDH PARS2 DHX35 POLR1G HSPA9 DDX51 PABPC4L HARS1 PRDX1 MRPS6 TRA2A RPL28 TRUB2 INTS10 RAVER1 RBM4B SF3B5 EXOG RNPS1 RIOK2 POP7 RC3H1 URB1 RPL37 LUC7L GCN1 TRUB1 SFSWAP HNRNPUL1 RNASEH2B UTP4 SSRP1 RBM19 IFIT5 INTS6 MRPS30 STN1 TST DXO DHX29 MRPL54 NAA25 DHX38 DDX46 PELP1 AFF2 RDM1 SCAF1 PARK7 ZNF385A RBMS2 CDC40 TRMT61B SETD2 MRPL48 RBM44 RPP21 CD2BP2 POP1 EIF4G1 CSTF1 RP9 INTS12 RBM39 DOT1L HUWE1 ATXN1 TRMT1 SAMD4B MRPL50 KHDRBS2 NOP56 RBM26 ECM2 CPSF4L CELF1 TRPC5 SPTBN5 SNX3 DKC1 AZGP1 TFB2M DYNC2H1 SRPK2 MRPL3 FYTTD1 NOC3L RBMXL2 SFTPA2 SRSF10 TLN1 ATXN1L MTRFR DRG2 NXF3 FARSB RPL14 TDRD12 RPL36 RPUSD2 MAGOH VSX2 PATZ1 NOL3 MTIF3 MSI2 PAN3 MRPL1 MIF4GD CPSF1 ZFP36L1 CNOT8 EXOSC7 UBE2L3 TOP1 RPS2 RPS15 NPM3 APOBEC3H TLR3 URM1 LAP3 GLRX3 STK3 ZC3H12D RRP15 DGCR8 USP36 GNL3 NSUN3 MAZ SRSF7 BZW2 MEPCE TRPT1 YTHDF3 HEXIM1 DENR HNRNPH1 RPL41 NSUN2 SNRNP35 DZIP1L RALY CTTN EIF4ENIF1 PPIB TRIT1 XPO4 RPSA TCOF1 SND1 SRRM3 LSM3 PRKRA PRPF4 TIMM8A ADH1A EIF6 MSL3 WARS1 RAE1 SECISBP2L METTL5 SUZ12 TLR8 GTPBP3 MRPS18A UNKL EEF1AKMT2 RPL31 RBM48 RBM15 SRRM4 ZC3H12C BYSL KTN1 RBMX2 AKAP8L CLK1 SNRPG BZW1 EIF4G2 VCP TRIM56 CD1A ZCCHC17 MKRN2 SRSF4 PDAP1 ENDOG WDR3 DBR1 HNRNPR PHRF1 HSPE1 RBM41 NIP7 APOBEC4 PRPF40A DDX54 DUS4L NOSIP ZC3H14 DDX3X DND1 WDR4 CPSF6 C1QBP AFF4 LSG1 NOL11 MAGOHB STAU1 RBM6 CPEB1 POP5 NRDC G3BP2 TFIP11 CSDE1 MYBBP1A ZCCHC13 RNF10 EXOSC9 SNRNP40 TNRC6C SDAD1 NAP1L1 FASTKD3 ATP5F1A TFB1M DDX47 PAICS EDF1 RBMY1J FAU TRMT2B RBFOX2 RET RRP36 ZC3H13 MRPL9 TSNAX PPIE RTCA PRPF8 CCR4 NFX1 YBX1 GNL2 ZCCHC3 UBTF MBNL2 COA6 RPL4 RNASET2 TMA7 UBA1 CWF19L2 ABCF1 NTPCR MVP DHX16 SF3A2 MEX3D DQX1 BCLAF3 PCF11 RRP8 A1CF RRS1 IFIT1B RNASE11 PDCD7 PCBP3 PLRG1 LSM11 RPL13 GPATCH8 PABPN1L ATP1A1 TENT4B GTF2F1 DEFA1 SLTM EIF3B ADAT2 PUS1 XRCC5 DDX43 INTS5 POLR2J3 DCP1B GSTP1 MRPS33 ENOX2 TUFM PATL2 EIF3D PABPN1 TSLIG3B CKS1B HNRNPCL1 GLE1 RRP7A DRG1 PYM1 MRPL28 PTRH1 NOA1 RBM12B HNRNPA1 AATF ZMAT3 NOL8 FXR2 SRSF1 BOLL PPP1R10 RBM38 SLC4A1AP LRRC47 UBA52 ANKHD1 EIF2B5 PURA TOE1 APEX1 FMC1-LUC7L2 EIF4E1B DARS2 DNAJC21 ZRANB2 U2AF1 RPL26 CNOT10 RPS4X CNOT1 EPRS1 SOFU1 NSUN4 DUSP9 MRPL51 ADAR HNRNPC NAP1L3 RBL2 HAS1 YRDC LSM8 TDRD6 SMAD3 EIF3H UTP14C QTRT2 DDX50 MKI67 ZCRB1 DDX19A ASCC3 MFAP1 ELP3 RPS15A LSM2 RPLP2 IPO11 SRP19 RPS8 AFP INTS7 SRRM1 RO60 CSTF2T RBM45 PARP12 SRPRA TRMT5 RNASE8 RPS27 TDRD5 PTGES3 ZNF768 EIF1AY PRRC2B PRR3 MRPS26 PTCD3 RPS26 RPS17 EIF3M PRP4K EIF2B4 SRP54 RPS21 PTK2 NPM2 IARS2 KHNYN PQBP1 OAS1 RPS27A ZCCHC24 APTX DYNC1H1 HELZ RBMXL3 ZCCHC8 OAS3 RPP38 RSRC1 PCBP4 ALKBH5 CANX TDRD9 SNU13 MRPL2 EIF2S1 CIB3 PPIL4 HMGB1 SMAD2 ZFP36L2 CCNT1 EARS2 EEF2 RIDA DIS3L RNASE4 HABP4 KGD4 CALR AAR2 ENO2 HNRNPA3 NSMCE3 YTHDC1 DDX5 METTL2B MTIF2 NOL7 PGRMC1 PPHLN1 CARS2 PWP1 SAMHD1 SCARF2 AIMP2 SLIRP TCP1 THOC5 RPP14 YBX3 UTP6 TEFM RBMXL1 ZC3H7B SLBP EXOSC3 HNRNPUL2 NUCLEOLIN EIF5A XPO6 EIF2S2 DAZ3 EXOSC8 RPL37A SLC44A1 XAB2 MRM2 HSPD1 MEX3B SMNDC1 ZNFX1 EPS8L3 CAST ATP2A2 MGST1 APOB TAF9 SRSF3 SARS2 TNPO3 ZC3H8 APOBEC3F PPP1R8 SMAD6 YTHDF2 CNOT6L RBM3 FPR3 SEPSECS RANBP6 PIH1D1 RPL27A ETF1 QTRT1 SECISBP2 NSA2 ALYREF NKRF P4HB AUH EXO1 ESRP1 CNN3 HNRNPA2B1 UPF1 PIN4 CCT4 FTO PSD2 APOBEC2 LIN28A THOC1 AGO1 WDR83 SUMO2 IGF2BP1 PHF10 EIF3I RNASE1 TPRKB CLK2 RPL7A POLR2L USP6 PAPOLG TSR2 NOP2 CWF19L1 MRPL24 SNRNP200 HTATSF1 IFIT1 MRRF POLR2B PKM CIAO3 SRFBP1 SART3 DDX18 EEF1E1 NOCT CNOT2 HNRNPDL MRPL53 UPF3B ADAD1 ARHGAP4 TAF15 MRPL19 CNBP LIN28B POLR2J2 DHX57 ZNF410 C11orf68 ACIN1 HNRNPLL PATL1 PPWD1 NQO1 DHX32 RBPMS ZCCHC7 SNRPB2 PUSL1 FASN RPUSD4 GTPBP4 PAIP1 TDRD15 TERT RBM11 RPL26L1 DDX53 HMGB3 ENDOU SNUPN ZCCHC14 METTL2A DDX20 CD40LG ZCCHC2 AHNAK RPL10L MRPS27 MKRN1 MRPL14 LSM1 NCBP2 FXR1 MRPS23 MRPL17 HNRNPK RAN ANG DHX8 ZFR2 NUP188 CCNT2 PFKM RNASE10 IPO9 PDE12 XPO5 SOD1 TOP2A KIN TARS3 KHDRBS3 NOL6 RBFOX3 EDC4 CSDC2 FIP1L1 EED USP39 MRPL22 BAZ2A MAK16 POLR2J PNRC2 CS MRPL33 RALYL ZMAT2 MRPL15 ABT1 RPLP0 R3HCC1L EIF5A2 MRPL13 SETX YLPM1 GEMIN5 RPL3L MRPS18C SNIP1 URB2 FPR1 MRPL34 SF3B6 EFTUD2 PC MTDH NIFK GCFC2 PHF3 PFN1 MTREX PABPC5 DDX52 SNRPD1 SUGP2 EXOSC10 NAT1 GGA2 RARS2 RPL3 SPTAN1 AKAP8 SRSF9 GTPBP2 TIPARP ALKBH8 UBE2O AFF3 JAKMIP1 VARS2 SRSF2 F11R PRPF19 MRPL12 IPO13 RPRD2 RNASE7 POLR2A PTBP2 PRKDC MTO1 SNW1 NSUN6 RPL39L SAP18 DPH1 DIMT1 SYMPK ERN1 OTUB2 SMN1 DTD1 MRPS18B KPNB1 INTS3 NMT1 PRPF3 AARS1 PUM2 UTP11 GBP2 TRMT112 PTCD1 IMP3 KARS1 LARS1 LSM5 PRPF6 TRMT2A CPSF3 PAK1IP1 NARS2 RBMX KCNJ4 KHDC1L LRP1 MRPL11 GAR1 RDX METTL14 ANXA2 NGDN SCARA3 RPS12 BRCA1 MRPS35 PELO FARSA FDXACB1 RPL19 ATP5F1B GPD2 MECP2 LSM14A WBP4 LRRFIP1 GEMIN6 SMG5 DDX41 PUM1 EXOSC4 THOC3 BAZ2B RPS24 MRPL16 RBM28 NOL9 SNRPA XRN1 PNN SMG9 PLD6 FMR1 SNRNP70 ASH1L HSP90AB1 RPS4Y1 UBE2K AFF1 ADAD2 DLD PPIL3 EWSR1 EMG1 RPL35A CACTIN IARS1 RPL17 PSMB1 PRORP DCP2 RTCB PRDX3 THRB RBFOX1 EIF2B2 SUCLG1 DDX21 EIF4H HARS2 TUT4 AGFG1 RPP30 PABPC1L2B SLF1 DCAF13 SRP72 TSEN34 LAS1L RPL11 MRPS21 SNRPA1 INTS9 CLASRP AEN DDX27 DDX3Y RPL17-C18orf32 ARRB1 SMAD7 EEF1G LLPH FTSJ3 ANGEL2 RPL23 ZC3H4 RPL24 UTP15 RPL21 DNAJC17 AARSD1 RBM15B USB1 WDR36 ZC3H7A STK24 TDRD1 SON DDX19B METTL25B LSP1 PTDSS1 SRPK1 DALRD3 RPL18 NXF2B PTRHD1 ZC3HAV1 NHP2 DDX31 PAFAH1B3 SRSF8 NSUN5 UTP14A RNF113B EIF2AK4 DIS3 UTP20 NOP10 HDLBP DHX34 SF3A1 SBDS RPL8 GEMIN8 RTN1 SUGP1 NANOS2 DNAJC2 MAP2 GPATCH4 MBNL1 CCAR1 SPOUT1 SRSF6 LSM7 ESRP2 SMAD9 SF3A3 PIH1D2 RBM12 NAA15 UBAP2L SNRPC PARP4 RPL34 PA2G4 OLA1 PNPT1 DDX60 MRPL44 ABCE1 KRR1 ZGPAT RNASEL SEPTIN7 ELAVL4 GPAT3 DNAAF2 DHX30 RNASEK ERI2 HNRNPD EEF2K CCT6A NRP1 KAT8 CNOT3 RRP9 ELAVL1 MTERF4 EEF1D NSUN7 CDC5L WDR33 TNRC6B RNH1 WRAP53 DUS3L LGALS3 SLC25A5 RPS14 SPEN EPB41L2 PCBP2 SUB1 RBM46 ZFC3H1 RPS18 NANOS1 TOP3B CELF5 RPS9 RPL36A LENG9 GGCT RPL29 FBXO17 MCRIP2 MTG1 SKIC8 SETD1A N4BP1 UHMK1 PIWIL3 PPARGC1A FAM120A HELZ2 NCOA2 MRPS22 RBM7 TENT5A SPATS2 MPHOSPH10 PRKAR2A SMG6 EIF2B1 RBMY1A1 ILF2 SMG7 TRNAU1AP MCTS1 TDRKH RBM18 NARS1 PPIG THUMPD2 OAS2 EIF4E RBM23 RPL38 SH2D3A NUFIP1 MCM4 RBM20 CARHSP1 CLTC TUT7 PRPF38B NCBP2L NOL12 RPL18A ZC3H10 PRPF40B EIF3K RSL24D1 PRMT1 DDX42 SRSF11 PSPC1 KPNA2 SNRNP25 GOLGA4 GNL3L IFIT2 PURG RPL32 FRS2 LMF2 PUM3 RC3H2 TEX13A TPI1 RBM25 DHX40 EIF3C EIF2S3B RBM34 SMAD4 XRN2 RPL22L1 MRPS10 POP4 TEP1 TYW5 CHERP CELF3 ATP6V1C2 NOP58 INTS4 RNASEH2A EIF1 RTN4 THOC2 RUVBL2 TPD52L2 SREK1 RPS7 CCT8 TARDBP INTS1 YTHDF1 CPEB3 MRPL45 SRRT POLR2H IPO4 FUBP1 POLR2I PRPF31 SSR1 TSLIG3A MRPS17 ELAC2 HMGB2 WDR5 PSTK RPS27L TYW3 RBM42 INTS6L CLK3 SNRNP48 ABCC8 CD5 RNASE3 SAFB2 LUC7L3 RPL30 MRPL42 MYH9 MRPS14 MRPL47 FASTKD1 PIWIL4 NELFE DROSHA PAIP2 FAM120C RPL7L1 SEC61B SMAD5 PTBP1 NR0B1 SYNE1 MKRN3 RPS6 SNRPF CAPRIN2 CLK4 TGS1 BTF3 CASC3 EIF1AD NOP16 MRM3 XPO1 AGO2 MRPS2 IPO8 CELF6 EIF2AK2 EIF2AK1 TIAL1 IGHMBP2 NANOS3 LUC7L2 STAU2 RIOK1 TNPO1 GSPT1 PUF60 RRP12 PRRC2C HK1 TRA2B CCDC124 RANBP2 EIF3A LARP4B KHDRBS1 RPL22 TSFM COP1 OASL LARS2 HBS1L TRIM21 MYEF2 ADARB2 ZNF239 CBR1 DNMT1 RPS11 LRRC59 RPS29 PABPC1L2A IPO7 EBNA1BP2 ZC3H11A CTU2 CMTR1 POLR2F SFPQ DDX60L MRPL32 DIS3L2 ELAVL2 DHX36 BUD13 NSRP1 DUSP11 LUZP4 MRPL36 HNRNPH3 EIF3L YAP1 MRPL21 TRMT61A TRDMT1 TRMT10B GRWD1 RPL7 CPEB4 U2SURP MRPL30 TNRC6A MRPL23 SSU72 RPLP1 RPS19BP1 RPS20 INTS11 RPS10 TRIM71 RPP25 SART1 NUDT21 UTP3 RPN1 SURF6 POLRMT NAP1L4 MAP4 EIF4B PDCD4 SPTBN1 BRIX1 MRPS12 HNRNPM RBM47 GUF1 MRPS31 RNPC3 HNRNPF POLR1E DEK TAGLN2 CEBPZ SRSF12 SNRPD3 RNGTT GSPT2 SNRPE G3BP1 YTHDC2 SYNCRIP ZRSR2 IDH1 RPS16 PPIF CAPRIN1 ESS2 ZC3H15 SF3B1 DICER1 RPS5 CSE1L DZIP3 STRBP RNASEH2C CAVIN1 MRPS5 EDC3 ISG20L2 EXOSC2 ALDOA PABPC1 SHQ1 ADAT1 POLR2D ASCC1 MRPS16 LRRFIP2 CPSF2 DCPS MTRF1L TSEN2 DDX17 NOP14 EIF4A3 TRMT10C SKIC2 NUDT16L1 NOLC1 ZNF106 RNF17 TRIM25 LDHA RBMS3 RPS3 DDX1 LARP6 MARF1 RNMT TCERG1 HSPA8 POLR2K

Column: 41698_2025_1039_MOESM2_ESM.xlsx-Sheet1-Differentially_expressed_RNA-binding_proteins
Genes (115): FEN1 MDH2 SNRNP25 MCM4 RDX SPTAN1 CCT6A CKAP4 CIRBP PKM UBAP2L ZCCHC24 TUFM DAP3 EXOSC5 THOC6 EIF3B SMAD6 NONO MAP4 PPIH NPM3 FASTK RPL39L PEBP1 MKI67 NSUN5 NHP2 IDH1 RPL26L1 DDX39A FLNA BZW2 KIF1C AHNAK PPIF ILF2 MRPL3 EIF2AK1 HSPD1 SPTBN1 ENO1 MRPL12 MRPS12 ERAL1 ZNF106 LDHA P4HB TFB2M RNH1 PTBP3 HNRNPAB DDX56 FKBP3 GGCT SMAD7 ATP2A2 DUS1L RRS1 IMP4 HSPA5 NOC2L ABCF1 CELF2 HMGB3 SMG7 GAPDH SKIC2 MRPL28 ZFP36 SRPK1 QKI PAFAH1B3 SRP54 PC CLTC SNRPE APEX1 SAMHD1 PAIP1 SIDT2 TPI1 MRPS34 NPM1 EPB41L2 PARP1 MCTS1 EIF6 PABPC1 TSEN34 CCT8 POLR2H PNRC2 ALDOA LARP1 RNPS1 NOL6 PGK1 SECISBP2L AKAP1 LRRC59 FTSJ1 METTL1 N4BP1 MRPL9 GANAB AIMP2 EXOSC4 MRPS10 FPR1 NAT10 HDLBP MRPL17 EIF4G1 MRPS7
